Paper: PMC6433580
Source: Rummagene, which extracts columns of genes from supplementary tables. Genes are given as human symbols even where the study used another organism, and not in the table's order.

Column: cjcr-31-1-29.nxml--Mutation_point
Caption: **Table 1**  Common hereditary RCC and its clinical manifestationsVHLMETFLCNFHSDHB, SDHD, SDHCPTENMITFHRPT2BAP1FHIT/FRA3B on chr3, RNF139 on chr8
Genes (8): MITF MET CDC73 BAP1 PTEN FH VHL FLCN
